Source: Rummagene, which extracts columns of genes from supplementary tables. Genes are given as human symbols even where the study used another organism, and not in the table's order.

Genes (6): SOX9 DDX4 GATA1 AR RARA GATA4
Column: cells-11-00891.nxml--Antigen
Caption: in the IHC, working dilution, and related procedure for antigen retrieval are listed in **Table 2**  List of antibodies used in the present studyARDDX4EYFPGATA1GATA4RARARARA *RARA **SOX9

Paper: PMC8909012
